Source: Rummagene, which extracts columns of genes from supplementary tables. Genes are given as human symbols even where the study used another organism, and not in the table's order.

Genes (48): ADAT2, AURKB, BCL2L1, BCL2L11, CBLB, CCNE2, CD9, CDH1, CEP55, CXCR4, DEPDC1, DYNC2LI1, EGF, FANCI, FBLN2, FGF13, GADD45G, GTSE1, HIVEP3, HMGA1, ISG15, KIF15, KLHL13, MAPK12, MCL1, MCRS1, MYO18A, NCAPD2, NFATC2, NGLY1, NOTCH3, NPAS2, NUSAP1, OTUD7A, PDGFRB, PHGDH, PLK1, POLE2, POSTN, PRKN, RPL22L1, RUNX3, SDC4, SHCBP1, SNRPD2, SPRED2, TFF3, TUBB4B
Column: 41540_2024_445_MOESM1_ESM.pdf-0-Gene

Genes (49): ANGPT1, BBC3, BRIP1, CBX8, CDC20, CDCA3, CENPF, CKB, CPSF1, CREB5, DLK1, ECT2, EGR3, ETS1, FAU, GRIP1, H3C13, HBEGF, IRAK1, IRS4, LGR4, LOX, MAP3K8, MELK, MMP7, MYOF, NCF2, NR1H4, PAX6, PRKCB, RSPO1, SATB2, SDC2, SERPINE1, SESN1, SGO1, SIN3A, SIRT6, SNCA, SOCS1, SOX10, SREBF1, SRSF2, STON2, SYT7, TAOK3, TFAP2B, TRIM21, TUBA1C
Column: 41540_2024_445_MOESM1_ESM.pdf-4-Gene

Genes (49): ANAPC2, ANGPT2, BAK1, BAP1, BCL2L10, CAMK2A, CARD9, CITED4, CSF1R, CXCL12, DBI, DCAF1, EGFR, FOS, GINS2, H2AC25, H2BC11, HDAC5, HJURP, HNF4A, IFT20, IL1B, ITGB2, KLF5, LATS2, LGALS3, LNX1, METTL21C, MLLT3, NID1, NOS1AP, P4HB, PDCL, PITX2, POLD4, RACGAP1, RANGAP1, RPL6, RPL7, RPS3, RUNX1, SACK1D, SLC2A2, TCP1, TOLLIP, TROAP, TRPA1, VAMP2, VEGFA
Column: 41540_2024_445_MOESM1_ESM.pdf-6-Gene

Genes (49): ADCY5, ADGRL3, ANXA1, ATRX, BIRC7, CCN2, CD44, CISH, CKS1B, DEFB1, DEK, DPF1, FBXO2, FGB, GATA3, H1-1, HSPA8, IRS1, JUNB, KLF4, LRRC4B, MKI67, MND1, NAA10, NFKBIA, NR3C2, NR4A2, NUCLEOLIN, PABPC1, PCGF2, PDGFRA, PFDN1, PRDM1, PRKACA, RPA3, RPL18, SCNN1A, SEMA3A, SHH, SIM2, SIX1, SOCS3, STIL, SYVN1, TCEA3, TNF, UBE2O, UBE2T, VIM
Column: 41540_2024_445_MOESM1_ESM.pdf-9-Gene

Genes (34): ANAPC13, ATAD5, AUNIP, CAMK4, CENPA, CUL7, DPF3, DPP4, EIF3CL, FAAP20, FBXO27, FKBP8, HSPA1B, INTS5, KIF14, LGR5, MTA2, MYBBP1A, PLK2, RPL30, RPS23, SCO2, SH2D2A, SIK1, SMC4, SOX2, SPSB2, SRSF7, TGFB1, TIMM10, TP53, TXN, UBE2M, ZSCAN32
Column: 41540_2024_445_MOESM1_ESM.pdf-15-Gene

Genes (12): ABCB1, ASPH, COL1A1, CXCR4, HSPA9, LEF1, MAPK10, MET, PLCB1, PRKACA, PRKCQ, TP53
Column: 41540_2024_445_MOESM1_ESM.pdf-47-Genes

Genes (17): ADCY2, COL1A1, CPSF1, CXCR4, EIF3H, IRS1, KIT, LRRC4B, MAPK10, MARCKSL1, NCF2, PLCB1, PRKACA, PRKCQ, SHC1, SNRPD2, TP53
Column: 41540_2024_445_MOESM1_ESM.pdf-48-Genes

Genes (50): AHR, ASH1L, BCL6, BNC2, BRF2, CDC5L, CUX1, CUX2, CXXC1, EHF, ELF4, FOXI1, FOXP3, HINFP, HSF4, JAZF1, KLF7, MEF2C, MGA, MLX, MYCN, NFE2L1, NFIX, ONECUT2, PAX2, PCGF2, POGK, PREB, PURA, SALL4, SNAPC5, TBX22, TCF12, TCF4, THAP4, TIGD1, TSC22D1, ZBTB48, ZHX1, ZNF205, ZNF276, ZNF407, ZNF410, ZNF473, ZNF641, ZNF677, ZNF711, ZNF771, ZNF787, ZNF830
Column: 41540_2024_445_MOESM1_ESM.pdf-74-Target

Genes (50): AKAP8L, ANKZF1, ASCL1, BHLHE23, CARF, CHAMP1, CPEB1, DACH2, DEAF1, E2F6, ETS2, FAM170A, FOXF1, FOXO1, HIF1A, HMX2, LIN54, MAFF, MTF1, MTF2, MYC, NAIF1, NFIA, RUNX2, SALL3, SNAPC2, SON, SOX9, TCF3, THAP3, TIGD4, ZBTB24, ZBTB41, ZBTB43, ZFP57, ZIM2, ZNF10, ZNF197, ZNF223, ZNF326, ZNF335, ZNF397, ZNF444, ZNF451, ZNF518B, ZNF597, ZNF703, ZNF827, ZSCAN18, ZSCAN32
Column: 41540_2024_445_MOESM1_ESM.pdf-75-Target

Genes (50): ASCL2, ATMIN, BARHL2, CAMTA2, CBX2, FIGLA, GATA2, GLIS3, IRX6, LTF, MAFG, MAZ, MYOD1, NFATC3, NR3C2, NR4A1, PAX3, REPIN1, SCAND3, SKIL, SMYD3, SNAI1, SNAPC4, SP6, SP9, TAL1, TCF20, TERF1, THAP2, UBP1, YBX2, ZBTB39, ZBTB40, ZBTB44, ZC3H8, ZKSCAN3, ZKSCAN4, ZNF174, ZNF24, ZNF300, ZNF396, ZNF446, ZNF454, ZNF501, ZNF57, ZNF628, ZNF644, ZNF653, ZSCAN20, ZSCAN30
Column: 41540_2024_445_MOESM1_ESM.pdf-76-Target

Genes (50): ALX3, BBX, BCL11A, CEBPZ, CENPA, CENPB, CENPT, GATA3, GATA4, HLX, IRF8, IRX3, MBD4, MLXIP, MYBL2, NFX1, PCGF6, PHF19, PHF21A, PITX2, PURB, RARG, SCMH1, SETDB1, SP1, SP5, SP8, SPIB, TCF7L2, VAX1, XPA, ZBTB22, ZFP3, ZFP37, ZFP91, ZKSCAN7, ZNF200, ZNF213, ZNF224, ZNF230, ZNF232, ZNF34, ZNF382, ZNF394, ZNF462, ZNF496, ZNF513, ZSCAN16, ZSCAN21, ZSCAN22
Column: 41540_2024_445_MOESM1_ESM.pdf-77-Target

Genes (50): AEBP2, ARGFX, ATF6, BPTF, CTCFL, DPRX, DUXA, E2F3, ELF3, FOXK1, HIVEP2, HOXD13, ISX, JRK, KMT2B, LCORL, LEUTX, MBD1, NFATC2, NFE2, NFIC, NKRF, NKX2-5, NKX2-8, PEG3, POU2F3, SATB2, SETDB2, SIX4, SMAD3, SOX11, TCF7, TCF7L1, TERF2, TFCP2, TFEB, THAP11, TLX2, TPRX1, TSHZ3, YY1, ZFAT, ZHX3, ZKSCAN1, ZNF112, ZNF541, ZNF587B, ZNF772, ZNF773, ZUP1
Column: 41540_2024_445_MOESM1_ESM.pdf-78-Target

Genes (50): AIRE, CREB3L2, E2F1, ELF1, ESR1, ETS1, FBXL19, GBX1, GLI1, GRHL3, HIVEP1, HMGA1, HOXD12, JUN, JUNB, JUND, KCMF1, L3MBTL3, LHX5, MTERF3, MXD4, MYCL, NCOA1, NFATC1, NFKB1, NFXL1, NME2, NR1D1, NR1H4, ONECUT3, PA2G4, RLF, SAFB, SMAD4, SP100, SP110, STAT4, STAT6, TCF15, TFAP2E, TOPORS, TRAFD1, TWIST1, YY2, ZKSCAN8, ZNF350, ZNF358, ZNF512B, ZNF576, ZNF639
Column: 41540_2024_445_MOESM1_ESM.pdf-79-Target

Genes (50): ADNP, ARID2, BACH2, BHLHA9, CREBZF, CSRNP2, DZIP1, EBF2, FOSL1, GSC, HNF4A, IRF1, IRF2, IRF4, IRF5, IRF6, KDM2B, LHX8, MBD6, MBNL2, MECOM, MEIS1, MEOX2, MSANTD1, MYBL1, NFE2L3, NFKB2, NOBOX, NR1I3, NR2E3, PDX1, POU2F2, RUNX3, SIX5, SOHLH1, SPDEF, SPI1, TBPL2, TBR1, THAP5, TP73, YBX1, ZBTB12, ZFX, ZNF143, ZNF208, ZNF384, ZNF408, ZNF710, ZNF76
Column: 41540_2024_445_MOESM1_ESM.pdf-80-Target

Genes (50): ATF4, CCDC17, CEBPB, CEBPG, CLOCK, CREB3L3, CXXC5, DACH1, DLX2, DPF1, DPF3, GTF3A, HMG20B, HMGA2, ISL2, LBX1, MAFK, MBD3, MTERF1, MYSM1, NFIL3, NPAS2, NRF1, PHF1, PLSCR1, POU2AF1, PPARA, PRDM16, PRR12, REST, REXO4, RORB, RUNX1, SAFB2, SHOX, SOX1, SOX3, STAT5A, ZHX2, ZNF114, ZNF182, ZNF274, ZNF32, ZNF385B, ZNF41, ZNF502, ZNF516, ZNF775, ZNF81, ZZZ3
Column: 41540_2024_445_MOESM1_ESM.pdf-82-Target

Genes (50): ATF5, BACH1, CEBPA, DDIT3, DRAP1, E2F5, E2F7, EMX1, FOXO3, FOXO4, GATAD2A, GATAD2B, HIC1, HOXC8, HSF1, KAT7, KCNIP3, KDM5B, L3MBTL1, MAX, MECP2, MNX1, NCOA3, NR2C2, PLAGL1, PRRX2, RARA, RFX2, SCRT1, SOHLH2, SOX2, SRCAP, STAT1, STAT5B, TEF, TET3, TFE3, VENTX, VEZF1, VSX2, YBX3, ZBED3, ZBTB14, ZBTB20, ZBTB6, ZIC2, ZNF157, ZNF219, ZNF461, ZNF831
Column: 41540_2024_445_MOESM1_ESM.pdf-83-Target

Genes (50): BHLHE40, BHLHE41, CAMTA1, CDX4, DMTF1, E2F4, E2F8, EVX2, FOXE3, FOXL2, GABPA, HNF4G, HSF2, IKZF3, INSM2, MTERF4, NKX3-1, NRL, OLIG2, PGR, POU4F1, POU4F2, PRDM4, PROP1, PRRX1, REL, RXRB, SATB1, SIX3, SIX6, SMAD1, SOX5, SOX6, STAT2, STAT3, TBX1, THAP1, TMF1, TP53, ZFP2, ZNF217, ZNF3, ZNF33A, ZNF367, ZNF420, ZNF488, ZNF567, ZNF574, ZNF629, ZNF704
Column: 41540_2024_445_MOESM1_ESM.pdf-84-Target

Genes (50): AKAP8, ARID3B, ARX, BAZ2A, BAZ2B, BMAL2, CDX2, DBP, ELF5, EMX2, ESX1, FEV, FOXR1, GLIS2, GRHL1, HESX1, HHEX, HMG20A, IRX1, MAFB, MXD1, NEUROD2, NKX2-2, NR1I2, NR2C1, NR2F1, ONECUT1, OSR2, POU5F1, RAX, RAX2, SALL2, SOX15, SOX21, SP3, TBX21, TFAP2B, TFAP2C, TGIF2, TTF1, ZBTB35, ZFHX3, ZNF16, ZNF214, ZNF215, ZNF22, ZNF366, ZNF385A, ZNF668, ZNF77
Column: 41540_2024_445_MOESM1_ESM.pdf-85-Target

Genes (50): ATF2, ATF7, BATF3, BCL11B, BCL6B, CEBPD, CXXC4, ERG, ETV4, FLI1, FOXG1, FOXP2, GFI1B, GZF1, HOXA9, HOXB13, IRF9, IRX5, ISL1, KLF1, LCOR, LHX3, LIN28A, MAF, MKX, MYRF, NFE2L2, NHLH2, NKX6-1, NR2E1, NR4A3, PAX6, PIN1, POU1F1, PRDM14, RAG1, RFX3, SCX, SKOR2, SMAD5, SRF, TBP, TFAP2A, TGIF1, TP63, VDR, ZBTB32, ZFP42, ZFPM1, ZMAT4
Column: 41540_2024_445_MOESM1_ESM.pdf-86-Target

Genes (50): AR, ARID3A, BMAL1, CBLL2, CRX, DUX4, ELF2, ETV3L, ETV7, FOXA3, FOXD1, FOXM1, FOXR2, HNF1B, HOXB9, KLF15, LHX4, LHX6, LHX9, MEIS2, NANOG, NEUROG2, NFYB, NKX6-2, NR1D2, NR3C1, OLIG1, PAX4, PHOX2A, POU3F1, PPARG, PRDM15, PRDM8, RORA, RREB1, SGSM2, SIX2, SMAD9, TBX5, TBXT, THRA, THRB, USF2, ZBTB16, ZIC4, ZNF14, ZNF320, ZNF469, ZNF511, ZNF598
Column: 41540_2024_445_MOESM1_ESM.pdf-87-Target

Genes (50): ATF6B, BATF, BATF2, DLX3, DMRT1, EGR2, EOMES, FOXA2, HOXA6, HOXA7, HOXB5, HOXB6, HOXB7, HOXC4, HOXC5, HOXC6, HOXD4, JDP2, KLF12, LMX1A, MNT, NCOA2, NEUROG3, NFYA, NKX2-1, NR1H3, NR2F6, NR6A1, OTX2, PBX3, PHOX2B, POU2F1, POU3F2, POU4F3, PRDM1, RFX6, RORC, SALL1, SNAI3, TBPL1, TFDP1, THAP7, TLX3, USF1, ZBTB33, ZEB2, ZNF346, ZNF575, ZNF674, ZSCAN10
Column: 41540_2024_445_MOESM1_ESM.pdf-88-Target

Genes (50): ARID5B, CEBPE, CIC, CREB3L1, CREB3L4, DLX1, DNTTIP1, FOXH1, FOXN4, FOXP4, GATA5, GLI3, GRHL2, GTF2I, HOXA2, HOXA4, HOXA5, HOXB2, INSM1, IRF7, KDM2A, KLF3, KLF8, KMT2A, LMX1B, MAFA, MITF, MZF1, PAX9, PBX2, PITX3, PKNOX2, POU3F3, POU5F1B, POU6F2, RELA, RXRG, SETBP1, SKI, SP7, SREBF1, TBX2, TBX20, TBX3, TLX1, ZNF142, ZNF154, ZNF521, ZNF608, ZNF782
Column: 41540_2024_445_MOESM1_ESM.pdf-89-Target

Genes (50): ATOH7, CHCHD3, CREB5, E4F1, EBF1, EBF4, EN1, ESRRA, ESRRB, ESRRG, ETV3, ETV6, FOXP1, GTF2B, HELT, HES4, HOXA11, HOXB4, HOXD1, IKZF4, KLF10, KLF4, KLF5, KLF9, MYT1L, NEUROG1, NFAT5, NR4A2, PAX7, PHF20, PLAG1, PRDM2, PRMT3, PROX1, RBCK1, RXRA, SIX1, SOX10, SOX7, TBX19, TET1, TFCP2L1, VSX1, ZNF135, ZNF138, ZNF155, ZNF207, ZNF281, ZXDA, ZXDC
Column: 41540_2024_445_MOESM1_ESM.pdf-90-Target

Genes (50): ATF1, ATOH1, CGGBP1, CREM, DRGX, ELK1, ELK4, EN2, EPAS1, FOSL2, FOXC1, FOXN3, FOXO6, HBP1, HIF3A, HOXA1, HOXB1, HOXC9, IKZF5, IRF3, KLF11, KLF6, LHX1, LHX2, MIXL1, MYOG, MYT1, NEUROD4, NFATC4, NFYC, NR5A1, OVOL2, PATZ1, RELB, SKOR1, TAL2, TEAD1, TRERF1, TRPS1, ZBTB17, ZBTB18, ZEB1, ZNF177, ZNF18, ZNF239, ZNF362, ZNF365, ZNF423, ZNF512, ZNF7
Column: 41540_2024_445_MOESM1_ESM.pdf-91-Target

Genes (50): CASZ1, CSRNP1, DLX5, DLX6, DNMT1, DOT1L, EGR3, ERF, ETV2, FERD3L, FOSB, FOXE1, FOXJ1, GCM1, GFI1, GPBP1L1, HAND1, HAND2, HES7, HOXA10, HOXC10, HOXC11, HOXD9, IKZF1, KLF13, KLF16, KLF2, MSGN1, MSX1, MXI1, NR2F2, PKNOX1, PRDM6, PTF1A, RFX7, SP2, SREBF2, TBX4, TBX6, TEAD2, TEAD4, TFAP2D, TFDP3, TGIF2LX, ZBTB7B, ZFP1, ZGLP1, ZNF148, ZNF398, ZNF592
Column: 41540_2024_445_MOESM1_ESM.pdf-92-Target

Genes (41): AHRR, ARHGAP35, BHLHA15, EGR4, FOXC2, FOXD3, GATA6, GBX2, GCM2, GTF2IRD1, HES6, HOXB8, IRX4, MESP2, MSC, MSX2, MYF5, MYF6, NPAS1, NPAS4, NR0B1, OTP, PAX8, PITX1, RFX5, SHOX2, SIM1, SIM2, SOX17, SOX18, SOX4, TEAD3, TET2, TWIST2, ZBTB7A, ZFP62, ZFP90, ZNF277, ZNF652, ZNF687, ZNF746
Column: 41540_2024_445_MOESM1_ESM.pdf-93-Target

Genes (22): AHR, ARNT, ARNT2, CDX1, CREB1, EGR1, EPAS1, GATA4, HIF1A, LEF1, MAML1, MEF2A, MEF2C, NPAS3, PAX2, PAX5, RARB, RBPJ, SPEN, SRF, TCF12, WT1
Column: 41540_2024_445_MOESM1_ESM.pdf-119-Entity_1

Genes (26): ARNT, ARNT2, CDX1, EGR1, EPAS1, GATA4, HES1, HEY1, HEYL, HIF1A, HIVEP3, LEF1, LYL1, MEF2A, MEF2B, MEF2D, NKX3-2, RARB, RBPJ, SNAI2, SPEN, TCF12, WT1, ZFPM2, ZIC1, ZNF91
Column: 41540_2024_445_MOESM1_ESM.pdf-119-Entity_2

Genes (20): AHR, ARNT, CREB1, EGR1, EPAS1, GATA4, HEYL, HIVEP3, LEF1, MEF2A, MEF2C, MEF2D, NPAS1, PAX5, RARB, RBPJ, SNAI2, SRF, TCF12, ZIC1
Column: 41540_2024_445_MOESM1_ESM.pdf-120-Entity_1

Genes (23): ARNT, CDX1, CREB1, EGR1, EPAS1, HES1, HEY1, HEYL, HIVEP3, LEF1, MEF2B, MEF2C, MEF2D, NPAS3, PAX5, RBPJ, RBPJL, SNAI2, SPEN, WT1, ZFPM2, ZIC1, ZNF91
Column: 41540_2024_445_MOESM1_ESM.pdf-120-Entity_2

Genes (20): AHR, ARNT, BHLHE41, CREB1, EPAS1, GATA4, HES1, HES6, HEY1, HIF1A, LEF1, MAML1, MEF2C, NPAS1, NPAS4, PAX2, PAX8, RBPJ, SIM2, SRF
Column: 41540_2024_445_MOESM1_ESM.pdf-121-Entity_1

Genes (25): ARNT, CDX1, CREB1, EPAS1, GATA4, HES1, HES5, HEY1, HEY2, HEYL, HIF1A, HIVEP3, LEF1, MEF2A, MEF2D, NPAS3, PAX2, PAX5, PAX8, RARB, RBPJ, RBPJL, SNAI2, SPEN, TCF12
Column: 41540_2024_445_MOESM1_ESM.pdf-121-Entity_2

Genes (19): AHR, AHRR, ARNT, CREB1, EGR1, EPAS1, GATA4, HES6, HEY1, HEYL, HIF1A, LEF1, MAML1, MEF2A, MEF2C, NPAS4, PAX2, RBPJ, TCF12
Column: 41540_2024_445_MOESM1_ESM.pdf-122-Entity_1

Genes (21): ARNT, ARNT2, CDX1, CREB1, EGR1, HES1, HEY1, HEY2, HEYL, LYL1, MEF2C, MEF2D, PAX5, RARB, RBPJ, RBPJL, SPEN, SRF, TCF21, WT1, ZFPM2
Column: 41540_2024_445_MOESM1_ESM.pdf-122-Entity_2

Genes (15): AHR, ARNT2, CREB1, EPAS1, GATA4, HEY1, HIF1A, MAML1, MEF2A, MEF2B, MEF2C, MEF2D, NPAS1, RBPJ, SIM2
Column: 41540_2024_445_MOESM1_ESM.pdf-123-Entity_1

Genes (19): AHR, AHRR, ARNT, ARNT2, EPAS1, GATA4, HELT, HES1, HES6, HIF1A, LEF1, MAML1, MEF2A, MEF2C, NPAS4, PAX2, RBPJ, SIM2, SRF
Column: 41540_2024_445_MOESM1_ESM.pdf-124-Entity_1

Genes (19): ARNT, ARNT2, CDX1, CREB1, HES1, HES5, HEY1, HEY2, HEYL, MEF2B, MEF2C, MEF2D, NPAS3, PAX5, RBPJ, SPEN, SRF, WT1, ZFPM2
Column: 41540_2024_445_MOESM1_ESM.pdf-124-Entity_2

Genes (22): AHR, ARNT, ARNT2, CDX1, EGR1, GATA4, HES1, HEY1, HEY2, HEYL, HIF1A, LYL1, MEF2B, NPAS1, PAX2, RBPJ, SIM2, SNAI2, SRF, TCF21, WT1, ZIC1
Column: 41540_2024_445_MOESM1_ESM.pdf-125-Entity_1

Genes (11): EPAS1, HELT, HES6, HIF1A, MEF2A, MEF2C, MEF2D, NPAS4, PAX2, PAX8, TCF12
Column: 41540_2024_445_MOESM1_ESM.pdf-126-Entity_1

Genes (6): AHR, AHRR, BHLHE41, HELT, HES2, NPAS1
Column: 41540_2024_445_MOESM1_ESM.pdf-127-Entity_1

Genes (18): AHRR, ARNT, ARNT2, EPAS1, HELT, HES1, HES2, HES5, HES6, HEY1, HEY2, HEYL, HIF1A, LYL1, NPAS3, NPAS4, TCF12, TCF21
Column: 41540_2024_445_MOESM1_ESM.pdf-127-Entity_2

Genes (17): ARNT2, CDX1, EGR1, HES1, HEY1, HEY2, HEYL, LYL1, MEF2B, NPAS1, RBPJ, SIM2, SNAI2, TBX18, TCF21, WT1, ZIC1
Column: 41540_2024_445_MOESM1_ESM.pdf-128-Entity_1

Genes (10): ARNT, EPAS1, HIF1A, MEF2A, MEF2C, MEF2D, NPAS4, PAX2, SRF, TCF12
Column: 41540_2024_445_MOESM1_ESM.pdf-129-Entity_1

Genes (7): AHR, AHRR, BHLHE41, HELT, HES2, HES6, PAX8
Column: 41540_2024_445_MOESM1_ESM.pdf-130-Entity_1

Genes (19): AHRR, ARNT, ARNT2, EPAS1, HELT, HES1, HES5, HES6, HEY1, HEY2, HEYL, HIF1A, LYL1, NPAS3, NPAS4, PAX2, PAX5, TCF12, TCF21
Column: 41540_2024_445_MOESM1_ESM.pdf-130-Entity_2

Genes (19): AHR, AHRR, ARNT, ARNT2, EPAS1, HELT, HES1, HES2, HES6, HEY1, HEY2, HEYL, HIF1A, LYL1, NPAS1, NPAS3, NPAS4, TCF12, TCF21
Column: 41540_2024_445_MOESM1_ESM.pdf-131-Entity_2

Genes (18): AHR, AHRR, BHLHE41, EPAS1, GATA4, HELT, HES6, HIF1A, MEF2A, MEF2C, MEF2D, NPAS1, NPAS4, PAX2, PAX8, SIM2, SRF, TCF12
Column: 41540_2024_445_MOESM1_ESM.pdf-132-Target

Paper: PMC11449910
